Source: Rummagene, which extracts columns of genes from supplementary tables. Genes are given as human symbols even where the study used another organism, and not in the table's order.

Genes (10): S100A8, MMP2, IL36G, KRT10, SERPINB3, DSC1, COL1A1, S100A7, CCL2, KRT16
Column: ALL-81-454-s001.docx-1-Gene

Paper: PMC12862556
